Paper: PMC5360028
Source: Rummagene, which extracts columns of genes from supplementary tables. Genes are given as human symbols even where the study used another organism, and not in the table's order.

Column: 12915_2017_362_MOESM14_ESM.xlsx-ZH-Human_ID; 12915_2017_362_MOESM14_ESM.xlsx-ZH-Human_Name
Genes (12): TUBB2A TM6SF2 NECTIN3 VAT1L TUBB2B CAPN13 HCN1 CHL1 OLFM1 CALD1 COLGALT2 ESR1

Column: 12915_2017_362_MOESM14_ESM.xlsx-HM-Human_ID; 12915_2017_362_MOESM14_ESM.xlsx-HM-Human_Name
Genes (22): ATP2A3 IGSF11 GAD1 DGKG NIBAN1 IAPP CDHR1 PPM1E ROBO1 P2RY1 SLC2A2 GJD2 ADRA2A CIROZ PCSK9 SLC35D3 PCSK1 MAFA KCNH1 ENTPD3 NKX6-1 HADH

Column: 12915_2017_362_MOESM7_ESM.xlsx-ZMH-Unnamed_8; 12915_2017_362_MOESM7_ESM.xlsx-ZMH-Unnamed_9
Genes (103): PRSS3 HLA-DOA CPA2 FXYD1 AMY2B PRR15L ERP27 PRSS1 ANKRD22 RFTN2 HBB CELA3B PBLD CCL19 CTH AQP12B LIFR MFAP4 PTF1A CELA2A SOSTDC1 SELENOP PDIA2 KCNK5 CTRL ALPL MS4A4A TGFBR2 FGFRL1 CRACR2B SLC38A5 MAOA CBS CAVIN2 AMY1B FBLN5 SELP CFTR MSRB1 CDCA7L RRBP1 CELA2B F13A1 IFI27 AQP12A AMY2A ITPRID2 HOMER2 CPA3 CTRB1 SGK1 ART3 IGF1 ACY3 GIMAP5 TCEA3 CCKBR CELA1 DERL3 PYCR1 ALDH1L1 CCDC80 GATM CLEC3B KLF15 NUPR1 NR5A2 SPIB GAMT CTRB2 ACSS1 SYCN FKBP11 SNTB1 TMED6 CELA3A PRDX4 ALDH6A1 CPA1 SCN4B PLA2G1B CA2 CTRC TMEM97 SLC1A3 SELL SARDH SLC43A1 RAPGEF5 IYD CEL TAGLN GNMT AQP8 RBPJL GULP1 FGFR2 CYP3A4 IRAG2 CPB1 CUZD1 SLIT3 CYP3A43

Column: 12915_2017_362_MOESM7_ESM.xlsx-ZH-Human_ID
Genes (109): SLC12A3 ARPIN CCN2 PTPRC HAPLN1 DEF6 TPD52L1 ANXA4 LPA CHRD ARL5C MAT2A LHB ITGAX SLC31A2 APOD MYH7 SLC4A4 MYCL TLR4 ZNF710 ANXA9 DNASE1 HNF4G STEAP4 FOSB CXCL14 ELOVL2 CHAC1 PHLDA2 GMNN C1QB RHOU MYOC ADAM7 ACSF2 HHIP RGS2 LPL C5 PLEKHH3 CGB7 PABPC4 ROS1 FYB1 ARPIN-AP3S2 TRAF5 FGL2 PTX3 NOS1 APOLD1 SPSB4 CADPS2 CEACAM16 GIMAP7 CYP7B1 ADH1A GRB10 SLC22A31 RIPOR2 C1QA SFRP5 ITGAM BIN2 BICDL2 RGMA KLF6 AMOTL2 BCAT1 WNT11 APBB1IP LATS2 KCTD16 TMEM72 LCNL1 EIF4EBP3 ITLN1 GFAP FETUB SSC4D IFI44L CD74 ACSM3 PCDH19 TMEM98 ENTPD8 SLC5A7 PLEKHS1 SLC5A9 HCK HOGA1 SERPINF2 NMRK2 ADH1B GRTP1 ITGA6 MYH6 EBI3 DNMBP SLC3A1 PRODH2 MAT1A HUNK ANPEP DEPDC7 ERRFI1 PRX SKAP1 AMBP

Column: 12915_2017_362_MOESM7_ESM.xlsx-ZH-Human_Name
Genes (111): APOLD1 CADPS2 NOS1 HHIP HNF4G SLC12A3 CCL18 CYP7B1 SLC3A1 FYB1 ENTPD8 ACSF2 CEACAM16 CD74 RGMA FOSB HUNK PLEKHH3 EBI3 TMEM98 SLC5A9 ROS1 IFI44L BICDL2 ERRFI1 CCL3 SLC22A31 LPA ITGA6 ELOVL2 ANPEP GFAP MYH7 GRB10 TMEM72 DEF6 HAPLN1 PHLDA2 ARPIN-AP3S2 MYCL GRTP1 SERPINF2 ADH1A C5 MYH6 PTPRC PRX MAT2A ZNF710 CXCL14 ADH1B PTX3 LCNL1 SLC5A7 HOGA1 EIF4EBP3 DNMBP SLC31A2 TPD52L1 ANXA9 MAT1A BCAT1 LATS2 KCTD16 SLC4A4 NMRK2 GMNN ADAM7 LHB ITLN1 LPL TLR4 PRODH2 DEPDC7 KLF6 RIPOR2 APOD ITGAX SPSB4 STEAP4 APBB1IP PLEKHS1 AMBP SSC4D PCDH19 ITGAM DNASE1 ARL5C BIN2 CHRD TRAF5 ACSM3 WNT11 GIMAP7 FETUB SKAP1 HCK C1QB RGS2 ANXA4 CHAC1 CCN2 MYOC CGB7 AMOTL2 FGL2 SFRP5 PABPC4 CCL4 RHOU C1QA

Column: 12915_2017_362_MOESM7_ESM.xlsx-Feuil1-Human_ID
Genes (283): IGSF23 ADCYAP1R1 TNNI3 TCIRG1 CLDN8 MYOM3 UMOD PDGFC LUM ADAMTSL3 RPS3A CYP4X1 VENTX SLC17A4 CCDC141 LMOD1 SLC25A48 PLIN1 FBLN1 ESRP2 SCN7A GPC3 INMT HBA1 SYNPO2 HLA-DRB1 ITGBL1 APOC1 ADAMTS16 DPT FHIP1A ADGRD1 MKNK1 CLDN10 FUT1 BRSK2 RASGRP2 SEL1L ADIPOQ TOB1 BCL2 CD302 PM20D1 PADI4 PI16 BANF2 SLC41A1 PSMD6 CGNL1 TNXB AQP1 COPZ2 RARRES2 PLLP ITPRIPL1 ANGPT1 PHGDH ITPKA ENPP1 ELN PDE4A OVOL1 GJB1 MRO ECM2 SIGLEC10 VIT SPRY1 AOC3 RETREG1 WDR72 TMPRSS3 EPN3 MMP19 PLBD1 GALNT15 ARHGAP28 MME RAMP1 RPL3L MEGF6 PYHIN1 OGN SLC25A15 SLC2A10 TRIM74 FGFR3 GPR17 CASQ2 RNASE1 TRPV6 SRPX VSIG4 NTN4 THRSP EMP1 NPHS1 SHANK2 MUC6 KANK4 NDRG2 VEPH1 PRSS16 PLTP LIMS2 PNLIP TRARG1 LEP ACTG2 ALDH1A2 PDGFD CNN1 SPARCL1 LFNG CADM3 COL23A1 DPEP1 SIGLEC11 JCAD SLC26A7 PTGER4 COL14A1 SLC2A4 NIBAN1 C14orf180 SPNS3 GPT2 XIRP1 CYP4B1 PNLIPRP1 CIDEC SCARA5 IL22RA1 IZUMO1 LYPD6B FABP4 IQGAP2 ADAMTS15 FOLR2 QPRT PIWIL2 NUCB2 BTNL9 COL4A4 REG1A NPY1R ANGPTL1 LGALS2 SLC30A2 MATN4 RIMS1 SLC1A2 CHRDL1 CLEC9A SLCO2B1 GDPD5 IMPA2 ASAP3 DAAM2 SLC25A45 GRPR GALM CD300LG EFEMP1 IL33 AQP5 PKHD1 ARRB1 ASPN SMOC2 ALB CPXM2 CXCL12 CLPS KCNJ16 ZG16 SLC39A8 PGM5 IGFBP2 CLEC10A KRT78 SLC39A5 ALKAL2 CKM AFM SFRP4 SLC16A7 GSTM5 MYRIP TYRO3 GCAT HLA-DQA1 FBLN2 GATA4 SERPINI2 CCL21 ACKR1 CA4 SEMA3G PXMP2 KLK1 SVEP1 CD27 ADGRE3 FGF10 RNASE6 PRELP CYP39A1 GFRA2 PLIN5 STK17B SELPLG GALNT6 ZBTB16 KCNQ1 CHAD ITK TST LYPD6 IFRD1 ATP1A2 KLB EPHB3 PDCD4 MFAP5 PKHD1L1 OSR1 HMGCS2 PSAT1 MNDA IL12RB2 RNF144A C7 CAMK1D CD34 COLEC12 JCHAIN CXCR2 AIF1L DMD RGS18 PADI2 PPP1R1B ADAM33 AASS GFI1 MYH11 CHRM1 CCR2 P2RX1 ARHGAP9 CD163 COL4A3 NXNL2 RSPO3 DPYD VIPR2 GALNT16 AFMID MKX EGF SFRP1 KLHDC7A TTPA BHLHA15 TMEM221 SPINK1 GP2 ITGB2 SLC1A5 HIF3A AZGP1 GAS1 CTLA4 CMA1 TRABD2B GGT6 TC2N DCN HBA2 HLA-DRB5 GSTM1 ARHGDIG

Column: 12915_2017_362_MOESM7_ESM.xlsx-Feuil1-Human_Name
Genes (290): ANGPTL1 TCIRG1 PSMD6 TYRO3 SLC2A4 IQGAP2 VSIG4 CCDC141 ECM2 RGS18 VIPR2 DMD LYPD6 COPZ2 IL33 CXCR2 GFRA2 CYP4X1 QPRT C14orf180 BTNL9 FOLR2 EFEMP1 ALB TST COLEC12 PHGDH GALM FHIP1A FGF10 AZGP1 PRSS16 PRELP IZUMO1 SIGLEC11 XIRP1 LYPD6B COL4A3 TOB1 GPT2 UMOD GALNT6 CTLA4 COL23A1 SLC39A8 GJB1 GPC3 ADAMTS15 ARHGDIG LIMS2 PNLIPRP1 PADI2 NPHS1 SMOC2 LEP PADI4 GSTM1 KLHDC7A OVOL1 HLA-DQA1 RAMP1 REG1A PM20D1 SLC1A2 ALKAL2 ATP1A2 KANK4 SPNS3 ACKR1 RNF144A AQP1 MRC1 CHRDL1 CCR2 CPXM2 PPP1R1B HLA-DRB1 CIDEC ELN SRPX GP2 GGT6 RPL3L VEPH1 PDGFC TC2N SYNPO2 NUCB2 KLK1 DPEP1 AOC3 ADGRD1 CLPS RNASE6 PKHD1L1 GALNT15 RPS3A PGM5 SELPLG SEMA3G MKNK1 FBLN1 GDF10 SCARA5 AIF1L SFRP4 CASQ2 SLC25A45 SLC26A7 CLDN8 CLEC10A IFRD1 CHN2 SLC41A1 GPR17 MKX SLC39A5 GRPR CD163 CAMK1D GALNT16 CHRM1 PKHD1 SLC25A15 BCL2 RSPO3 GFI1 GATA4 LUM ZG16 HMGCS2 EGF EPHB3 DPT NXNL2 SHANK2 CLDN10 PDE4A ASPN ADAM33 SVEP1 PLLP ZBTB16 SLCO2B1 FBLN2 CD27 LGALS2 STK17B MME TNXB OSR1 ITPKA SEL1L SLC25A48 EPN3 KLB ARRB1 WDR72 PSAT1 ALDH1A2 PLTP ADCYAP1R1 RASGRP2 MATN4 MNDA SERPINI2 CCL21 ADIPOQ ASAP3 TRIM74 GCAT MRO MMP19 ENPP1 RARRES2 DCN SFRP1 AFMID ADAMTS16 GPIHBP1 PNLIPRP2 TRPV6 BHLHA15 PNLIP COL4A4 AFM IL12RB2 PTGER4 BRSK2 RNASE1 ANGPT1 CMA1 CGNL1 SLC1A5 ADGRE3 PLIN1 EMP1 FABP4 KCNJ16 TRABD2B IMPA2 FGFR3 PXMP2 MYOM3 SCN7A TTPA CYP39A1 NTN4 NCOR2 CXCL12 BANF2 CD300LG GSTM5 COL14A1 ITK KRT78 SPINK1 RETREG1 PYHIN1 ITGBL1 MYH11 INMT IGSF23 SLC16A7 VIT HBA2 CYP4B1 FUT1 PIWIL2 AASS HIF3A CKM SIGLEC10 OGN HBA1 IGFBP2 AQP5 CADM3 SPARCL1 NPY1R CD302 HLA-DRB5 ITPRIPL1 DAAM2 CNN1 MUC6 KCNQ1 PDGFD SLC17A4 SLC30A2 SLC2A10 ITGB2 GAS1 ESRP2 MEGF6 RIMS1 LFNG ARHGAP28 C7 JCHAIN MYRIP TMEM221 JCAD VENTX SPRY1 GDPD5 PLBD1 NIBAN1 DPYD MFAP5 PDCD4 THRSP NDRG2 PLIN5 GJA5 TRARG1 APOC1 ADAMTSL3 ACTG2 CA4 CD34 CLEC9A P2RX1 CHAD TNNI3 ARHGAP9 LMOD1 PI16 TMPRSS3 IL22RA1

Column: 12915_2017_362_MOESM5_ESM.xlsx-ZMH-Unnamed_8
Genes (210): RUNX1T1 NCAM1 MTSS2 SEZ6 SNAP91 FAM171B NDRG4 INS USH1C KCNJ11 PCDHGC5 NACAD EPHX4 EFNA5 CHGA SEZ6L NOVA1 CTXN1 AQP4 KCNIP1 CACNA2D2 BRINP2 SEPTIN3 SLC6A19 SEPTIN5 KCNB1 RGS17 ISL1 PANX2 SH3GL2 CABP7 KCNN3 MYT1L KCTD8 NFASC PAX6 DSCAM AGBL4 TNR SPTBN4 KCNJ6 UCN3 KL SPIRE2 SNCB LMO1 ST6GALNAC5 NPAS4 ELOVL6 AMER2 UNC80 B4GALNT4 PLCXD3 CACNA1C DISP2 TMEM132B SYT1 KCNJ2 MAST1 FNDC5 STXBP5L TMEM59L KCNG3 CADPS KCNH2 SYT4 SPHKAP SLC7A14 FMN2 KCNC2 CRYBA2 DNAI1 MATCAP1 CBARP DLG4 PTPRN CALB1 ST8SIA5 RTN1 TMSB15B C2CD4A JPH3 RBFOX3 MAP3K15 CPLX2 ASIC2 ERICH3 FBXO41 PCLO TUBA1A MAP7D2 VWDE RIMS2 SYN1 SLC6A6 RFX6 CELF3 AP3B2 XKR7 TMEM145 BSN KRT222 VAT1L SLITRK6 SYNGR3 UBE2QL1 TMEM63C NEUROD1 SCG3 AK5 FAM167A GCG MPP2 SYT7 GNAO1 ST18 RUNDC3A RGS7 INA FRMD5 GJD2 CHRNB4 NIM1K RASGRF1 MTCL3 SLC43A2 KIAA0319 PRUNE2 DYNC1I1 SLC8A1 PYY DPYSL2 MYT1 SCG2 B4GALNT3 CTNNA2 FAM135B TMEM178B GPR142 ETV1 PHF21B NYAP2 GRIA2 NRSN1 SCGN ROBO1 CNTN1 STXBP1 ASCL1 SYT11 SLC37A1 ACTL6B MARK1 SCG5 SV2A PCSK1 MAPK8IP2 SLC24A2 SCN3A CACNA1B PCSK2 PFKP ABCC8 RGS16 TENM2 PSD RGS4 SLCO5A1 NRXN1 SNTG1 ACLY MAP1B RTN4RL1 OLFM4 NALF1 MAPK10 SERPINA10 CDK5R2 CLIP3 VWA5B2 DGKB SNAP25 TRPC1 RAB3C ARX SOBP GHSR ELOVL4 TSPAN7 NALCN SYT14 CELSR3 KCNH6 CASR TTBK1 KIF5C CPE TENM3 GDAP1L1 DPP6 GPR158 FEV ELAVL4 EFNB3 INSM1 RIMBP2 MAP6 SVOP DNER PCP4

Column: 12915_2017_362_MOESM5_ESM.xlsx-ZMH-Unnamed_9
Genes (212): PRUNE2 INS RUNX1T1 UNC80 ACTL6B XKR7 DPP6 MATCAP1 ARX RIMS2 PTPRN MAST1 PHF21B CDK5R2 KCNH6 SLC7A14 SNAP25 SLC37A1 DGKB ST6GALNAC5 SYT14 PAX6 NIM1K STXBP5L MAP3K15 SSTR3 KCNC2 CHRNB4 CACNA1B RFX6 KRT222 PLCXD3 ASCL1 CALB1 CELSR3 GPR158 KCNJ2 CADPS PCSK2 ACLY KL VAT1L SLC8A1 GHSR BSN JPH3 NPAS4 NDRG4 FBXO41 CTXN1 CASR FNDC5 SYT4 AMER2 RIMBP2 TMEM132B NYAP2 CRYBA2 SERPINA10 NACAD TRPC1 TENM2 SNCB SLITRK6 CACNA1C GCG SCG2 SLC24A2 SEZ6 SLC43A2 SPHKAP B4GALNT4 PCP4 AK5 RUNDC3A PCSK1 FEV AQP4 GDAP1L1 KIAA0319 EPHX4 KCNG3 BRINP2 CPLX2 TNR ASIC2 CHGA SLCO5A1 DYNC1I1 EFNB3 MARK1 DNAI1 UCN3 KCNH2 SYN1 UBE2QL1 SNAP91 ETV1 KCTD8 KCNIP1 MYT1 ABCC8 CPE FRMD5 RTN4RL1 MAPK8IP2 ERICH3 NRXN1 SCG3 CTNNA2 KCNB1 ST8SIA5 RTN1 SCGN FAM167A RASGRF1 CNTN1 RAB3C KCNJ11 CABP7 INA ELAVL4 DSCAM SEPTIN3 CACNA2D2 GPR142 RGS7 ST18 SYT11 MAP6 GRIA2 MTCL3 ISL1 ROBO1 TMEM59L KCNN3 NEUROD1 SEPTIN5 DNER SYT1 SVOP SYNGR3 SH3GL2 NRSN1 KCNJ6 VWA5B2 NOVA1 SPTBN4 GJD2 DACH1 STXBP1 RGS4 TTBK1 TMEM145 CBARP CLIP3 SLC6A19 ELOVL6 SV2A TMEM63C MAP7D2 DISP2 RGS16 SNTG1 OLFM4 C2CD4A TUBA1A PCLO SLC6A6 NFASC KIF5C DLG4 RBFOX3 PSD AP3B2 FMN2 SYT7 MAP1B TMEM178B NALCN EFNA5 NALF1 PFKP FAM171B TMSB15B SEZ6L AGBL4 B4GALNT3 MAPK10 NCAM1 DPYSL2 SPIRE2 USH1C GNAO1 PANX2 SCG5 ELOVL4 FAM135B CELF3 INSM1 LMO1 PCDHGC5 VWDE SCN3A TSPAN7 MPP2 MTSS2 RGS17 MYT1L TENM3 SOBP PYY

Column: 12915_2017_362_MOESM5_ESM.xlsx-ZH-Unnamed_4
Genes (165): CNTN4 KIAA1614 GPX3 TMEM200A NOVA2 CAMKV NKAIN1 EFR3B QPCT MAP2 NSG1 GREM2 EML6 PPP4R4 WSCD2 NLGN1 ACHE PPP2R2B SLC7A4 PPFIA4 SIPA1L2 RAB42 ADAMTS2 TBX2 ST6GAL2 ABLIM2 ANKRD65 LRFN5 GPR6 NKX3-2 FAP PGR SHISAL1 MMP11 LINGO4 CDHR2 ACVR1C SCN1B FAM131C ZC3H12B SCIN NSG2 FSTL4 CADM1 NELL2 FSTL5 WDR17 PRSS56 GABRA2 SCN3B OPRD1 ASAP1 LRFN2 CDH10 CACNA1D SCD ELFN2 WNK4 LINGO2 PDZD2 GABRG2 RXFP3 JAKMIP3 WFS1 SPEG GCNT7 DPYSL4 KCNC1 NRG3 IL36R DRD2 GABRA3 CNTN5 RRAD GALNT13 ADGRA1 TLCD3B RBM11 LRRC4B NMNAT2 TMEM196 CDK5R1 CACNA1I SLC8A3 DSCAML1 ESR1 SPOCK3 ITGA3 PARVB MYCBPAP EGR4 FAM171A2 EDIL3 KIAA1549L NR0B1 FRRS1L KIF5A TAGLN3 BRINP1 TMEM240 RP1L1 DAB1 JAKMIP2 PCDHA3 GRM3 ANKRD34C AMPD2 SGIP1 LIMCH1 PCDH10 MAPRE3 SOX11 KLHDC8A CACNA1A SHISA7 DOCK3 HS3ST3A1 ZNF804A GPM6A GRAMD1B PPM1E KCNAB2 MCF2L2 SYT17 CAPN13 UCN GPD1 MMP16 CNTNAP5 PPM1N TOX MRAP2 SYNDIG1 TRIM46 FAM43A OXCT2 PPP2R2C MGAT4C RGS20 GPSM1 ARVCF SFXN5 RIIAD1 NMB MEIS2 GRIA4 NPDC1 TMEM74B CDH6 CPLX1 P4HA3 TRMT9B CHST8 KLHL3 CDH18 TMEM179 GPR148 GCK PLPPR1 ATCAY STMN2 TIAM1 NBEA PTCHD4 KCNK9

Column: 12915_2017_362_MOESM5_ESM.xlsx-ZH-Unnamed_5
Genes (167): SYNDIG1 GRIA4 PPM1N LIMCH1 JAKMIP3 EGR4 CDH18 ABLIM2 PARVB NSG2 EML6 ASAP1 CDK5R1 TLCD3B CAMKV IL36R KIF5A SPEG PCDH20 NMB PPFIA4 CDH6 DAB1 ZC3H12B SCIN STMN2 MCF2L2 MAP2 MMP11 TRMT9B KLHDC8A ADGRA1 TMEM179 NRG3 WFS1 FSTL4 CDH10 FAM131C DPYSL4 MAPRE3 MRAP2 CACNA1I RGS20 ESR1 JAKMIP2 KIAA1549L GABRA3 PPM1E TRIM46 TMEM200A ADAMTS2 DOCK3 RP1L1 SGIP1 GPR6 LRFN2 ACVR1C OXCT2 LRRC4B CDHR2 PCDHA3 ZNF804A LRFN5 CAPN13 WSCD2 DRD2 TOX ST6GAL2 NPDC1 NBEA SYT17 OPRD1 SLC7A4 KIAA1614 BRINP1 HS3ST3A1 NSG1 MGAT4C CNTNAP5 PTCHD4 CADM1 SLC8A3 WNK4 RBM11 SRCIN1 FAM171A2 CPLX1 GREM2 WDR17 LINGO2 PPP2R2B GRM3 PCDH10 KLHL3 KCNAB2 EFR3B MYCBPAP NOVA2 SHISAL1 CNTN4 UCN ARVCF NKAIN1 RIIAD1 FSTL5 RRAD NMNAT2 TMEM74B ANKRD65 ACHE SFXN5 PPP4R4 CACNA1A NLGN1 KCNC1 PRSS56 SHISA7 GPX3 SPOCK3 GALNT13 GABRG2 TBX2 ITGA3 RAB42 SCN3B PLPPR1 RXFP3 GCK GPSM1 CACNA1D PGR MEIS2 SCN1B KCNK9 GRAMD1B AMPD2 FAP ANKRD34C GABRA2 DSCAML1 P4HA3 SIPA1L2 GCNT7 NKX3-2 TMEM196 QPCT EDIL3 NELL2 FRRS1L SOX11 FAM43A TAGLN3 LINGO4 CHST8 GPD1 MMP16 ATCAY ELFN2 PPP2R2C TMEM240 GPM6A PDZD2 GPR148 CNTN5 TIAM1 NR0B1 SCD

Column: 12915_2017_362_MOESM5_ESM.xlsx-MH-Unnamed_4
Genes (294): UCHL1 SST LRRTM2 MAFB KRT81 ANKS4B SLC14A2 ADGRV1 PLPPR4 TUBB3 CNRIP1 GIPR NUPR2 TH CHD5 SERP2 CACNG4 PTCH2 UNC5C GNG4 JAKMIP1 MAFA SDK2 GNAZ NPY MTMR7 SGPP2 EMB NKX6-1 GPRIN1 SMAD9 KCNMB2 BAIAP3 GPR119 NPAS3 PHYHIP ABTB3 CHRM4 COL9A2 NECAB2 CPNE4 KCNMA1 EPB41L3 CDH2 GPRASP1 RGS9 SYT16 TMEM108 CHGB USH2A PDX1 NEFH NICOL1 RIPPLY3 KCNK12 AMPH CDH22 CIROZ PRRT3 CARMIL2 TIMP1 HCN3 SYT5 NOL3 CACNA1H B4GALT6 FAM222A KCNB2 LCN2 SLC35G2 GABRB3 ROBO2 SLC6A17 NKX2-2 INPP5F SLC30A8 GPR42 CFAP144 PPP1R1A LHFPL4 CPT1C BARHL1 VWA5B1 HSPA12A AMER3 RHBDL2 ABCG1 JPH4 SH2D5 PPFIA3 NOL4 DNM3 KCNQ2 NEURL1 CAND2 RAB3B IGSF9B NAP1L2 IAPP KY G6PC2 PKM PRR36 SLC29A4 B3GAT1 KCNK16 CEMIP BTBD17 SULT2B1 CARMIL3 GPR19 AKAIN1 ABR PPY BTG3 FFAR1 MAN1C1 ENO2 HAP1 UPB1 TMEM130 B3GNT3 CDKN2B BEST3 REM2 FFAR3 CHRNB2 TTC8 UNC13A GLRA1 GAD1 PITPNM3 CALY IRX2 CEP126 SLC38A4 GC NAP1L5 REC8 PCDHB15 SLC12A5 SUSD1 TMEM132E PDE10A EEF1A2 HMGCLL1 SYT2 IL11 NEFM MARCHF4 VGF AARD VSTM2L CAMK2N1 SHISAL2B CORO2B DNAJC6 MED12L WNT4 HEPACAM2 FGB MAGEE2 TMOD1 TCEAL5 CACNA2D1 TMCC2 PIR SLCO1A2 FOXO6 MROH7 MCUB INSRR ZNF462 SLC35D3 CERKL SULT4A1 SLC4A8 CAPN8 DCX SYNDIG1L FOXF2 PLEKHA6 FGG MGAT5B TMEM151B LRRC24 FAM219A IL1A SYT13 PAM PSMB8 BNIP5 ICA1L AKR1C3 LAMC2 ADAMTS6 RSPH4A ASB4 PCDHB10 DZIP3 UNC5D SALL2 MMP7 DHDH CDHR1 TRPM3 GNG2 ELMO1 RTL5 SPRED3 CRMP1 HHATL PKIA TCF24 ZNF730 TRIM9 RSPO4 RBP4 GPX2 CD68 B3GNT9 MRGPRE SEMA3E RIMKLA DOCK10 UGT1A6 ALDOC MAPK4 HCN4 ZNF365 COXFA4L3 PRRT1 PEG3 CYP2U1 REEP2 ZNF483 ST3GAL5 TSPAN2 GRIN1 PRR7 CHN1 FBXL16 LRP8 DDX25 SRRM3 TMEM176A ST8SIA3 ASIC1 RELL2 CAMK1G PAPPA2 VASH1 ATP6V0E2 MLXIPL B3GALT2 ALK DNAI2 ZFHX2 GCGR TOGARAM2 FFAR4 SLC4A10 ABCB4 EXPH5 SLC2A6 CPEB1 INHBA LRRC10B KSR2 FAM163A NYAP1 CCDC184 PTPRT RCOR2 TMEM151A IRX1 ADAM22 RNFT2 HOPX ENPP2 PCSK1N TMOD2 SUSD4 CTHRC1 MUC13 GCH1 NXPH3 PAPSS2 BRSK1 C1QTNF4 C8B ITGA2 HCN2 IGSF1

Column: 12915_2017_362_MOESM5_ESM.xlsx-MH-Unnamed_5
Genes (295): ENO2 PKM IL11 ST3GAL5 ROBO2 UNC13A DDX25 GNAZ CACNG4 TMEM176A SLC30A8 SMAD9 HMGCLL1 GPX2 FBXL16 TOGARAM2 SULT4A1 G6PC2 ANKS4B B4GALT6 BAIAP3 CHN1 SH2D5 DNM3 IAPP PAPSS2 GIPR AARD PRRT1 CPNE4 CTHRC1 TUBB3 NYAP1 SALL2 UGT1A6 HHATL SLC29A4 PHYHIP PCDHB10 INSRR NPY CEMIP FFAR1 IRX2 MAN1C1 MMP7 ASB4 TMOD2 USH2A RGS9 RSPH4A PITPNM3 CALY NAP1L2 EXPH5 NOL4 IRX1 NEURL1 SLC4A10 SYT13 CORO2B FFAR4 DZIP3 MAPK4 PDE10A EEF1A2 HCN3 PPP1R1A SULT2B1 PCDHB15 IGSF1 DNAI2 GC SLC38A4 KCNK12 CYP2U1 TRIM9 PRRT3 GPR119 ADGRV1 PIR ZFHX2 CD68 ABR SCRT1 TCF24 TTC8 FOXO6 SLC35G2 RIMKLA FGG CHGB HSPA12A DHDH ADAM22 TSPAN2 DCX MAFB SPRED3 SYNDIG1L NEFM PLPPR4 INHBA CHD5 LRRC24 AMER3 PTCH2 JPH4 NICOL1 UCHL1 GNG4 BRSK1 BTG3 PCSK1N CPEB1 MAGEE2 WNT4 RNFT2 MCUB TRPM3 ABCG1 MROH7 FOXF2 HOPX MUC13 RHBDL2 RSPO4 RAB3B CCDC184 SUSD1 REC8 ST8SIA3 BTBD17 SUSD4 SYT5 KCNMB2 TCEAL5 CAPN8 HEPACAM2 CDKN2B PAPPA2 LHFPL4 REM2 NOL3 SYT16 NXPH3 GLRA1 UPB1 VSTM2L GCGR GPRASP1 PPY PRR7 CAMK1G ZNF365 PEG3 KY SRRM3 MTMR7 FAM219A KCNQ2 CASTOR2 C8B ASIC1 PSMB8 FAM222A SEMA3E SLC4A8 TMEM130 B3GNT3 ALDOC PLEKHA6 CHRNB2 MRGPRE ICA1L AKAIN1 FFAR3 CARMIL2 ELMO1 ENPP2 COL9A2 CERKL GRIN1 GNG2 GPR42 GAD1 SLC6A17 VASH1 TMEM151B CHRM4 SLC35D3 BNIP5 B3GNT9 CRMP1 HCN2 SLC14A2 RELL2 FAM163A SST PDX1 SERP2 EPB41L3 JAKMIP1 VGF SDK2 SYT2 BEST3 RCOR2 PAM MLXIPL NPAS3 TMEM151A FGB IGSF9B ABCB4 INPP5F BARHL1 C1QTNF4 CDHR1 LCN2 CEP126 UNC5C LRP8 NKX2-2 IL1A KRT81 KCNB2 CFAP144 ITGA2 NAP1L5 AMPH CAMK2N1 DNAJC6 HCN4 RBP4 CDH2 PCDHB16 NECAB2 GABRB3 CIROZ TMCC2 ZNF730 LRRC10B ZNF462 TIMP1 NUPR2 HAP1 CPT1C UNC5D EMB TH RTL5 GCH1 RIPPLY3 REEP2 CNRIP1 LAMC2 B3GAT1 VWA5B1 SLC2A6 KSR2 SLCO1A2 COXFA4L3 ADAMTS6 CDH22 ABTB3 PKIA AKR1C3 MAFA ZNF483 GPRIN1 DOCK10 MED12L B3GALT2 PPFIA3 KCNK16 LRRTM2 ALK MGAT5B GPR19 TMEM132E CARMIL3 TMOD1 KCNMA1 CACNA1H CACNA2D1 NKX6-1 SHISAL2B NEFH TMEM108 SGPP2 SLC12A5 CAND2 PTPRT ATP6V0E2

Column: 12915_2017_362_MOESM15_ESM.xlsx-ZMH-Unnamed_6
Genes (18): MARCKSL1 GRAP2 PTPRZ1 ADCY2 GCG TGM2 FEV ADRB1 GATA6 ADCY7 ARX FAP KCNC2 ADAMTS18 GC NRXN3 FGB TGFBR2

Column: 12915_2017_362_MOESM15_ESM.xlsx-ZMH-Unnamed_7
Genes (19): MARCKSL1 GATA6 ADAMTS18 NRXN3 PTPRZ1 GCG GRAP2 ADRB1 FAP FGB ARX MRC1 TGM2 ADCY2 FEV TGFBR2 ADCY7 KCNC2 GC

Column: 12915_2017_362_MOESM15_ESM.xlsx-ZH-Human_ID; 12915_2017_362_MOESM15_ESM.xlsx-ZH-Human_Name
Genes (47): DPP4 PENK SPHKAP PRKD1 STXBP6 ARHGEF19 ADIPOQ ST8SIA1 SLC38A4 VWA2 LDB2 HS3ST3B1 OSBPL1A DRD1 FGF18 GRIN2B SPINK4 GPR37 TMEM45B COL2A1 NRP1 USH1C E2F2 FGFR4 HECW1 MYOM3 ENTREP2 MAOA FAM163A NEURL1B GLDC SLC6A4 AOX1 C8A AUTS2 PDZK1 ABTB3 TPD52L1 LPAR1 SYT10 EPHA4 UPB1 MAOB RNF144A KCNIP1 TRPC7 PPARGC1A

Column: 12915_2017_362_MOESM15_ESM.xlsx-HM-Human_ID
Genes (73): EYA4 GPX3 ITPR1 EPHA3 OPRL1 ABCG2 TENM1 KLB TOX2 DMD NLRP3 GPR119 TLL1 GABRG2 GALNT13 C1orf21 CYP4F3 NHS PYY DPP10 PLXDC2 CARD11 MYO1F SLITRK1 TRIM71 ADGRG2 GPC6 IRX2 PTPRZ1 MARCKSL1 LDHA NRXN3 ADRB1 SERPINA1 GPER1 AVPR1B VIM CD36 VAV1 GRAP2 CD109 NSG2 TEAD3 VEGFC ARX RND3 COL26A1 IRX1 MYH11 KCNJ3 SPOCK3 PRR16 TGFBR2 PLCE1 FAP TGM2 CCK TTR FSTL5 KLHL13 STAT4 ATCAY SLC16A7 S1PR2 ARRB1 PDK4 POU6F2 CRYBA2 NDNF CACNA2D3 DSCAM PCDH9 SEMA3E

Column: 12915_2017_362_MOESM15_ESM.xlsx-HM-Human_Name
Genes (74): ARRB1 MRC1 CCK SLITRK1 LDHA RND3 ABCG2 IRX1 NSG2 MARCKSL1 GRAP2 DMD TGFBR2 MYO1F ADRB1 C1orf21 IRX2 PLXDC2 EPHA3 PRR16 TRIM71 TENM1 AVPR1B SEMA3E VEGFC STAT4 NLRP3 DPP10 TGM2 FSTL5 ATCAY PLCE1 NHS GABRG2 TEAD3 PDK4 CARD11 KLHL13 GPX3 CACNA2D3 GPC6 S1PR2 KLB FAP EYA4 SPOCK3 VIM KCNJ3 GALNT13 OPRL1 ARX COL26A1 SLC16A7 PYY ADGRG2 MYH11 ITPR1 CD109 GPR119 NRXN3 TLL1 PCDH9 VAV1 TTR NDNF CD36 CRYBA2 POU6F2 PTPRZ1 SERPINA1 TOX2 GPER1 CYP4F3 DSCAM
